Source: Rummagene, which extracts columns of genes from supplementary tables. Genes are given as human symbols even where the study used another organism, and not in the table's order.

Genes (21): HIF1A, PIK3C3, PIK3CG, MYC, PIK3CA, GLS, PIK3C2A, CPT1B, PRKAA1, P2RX7, PIK3AP1, PIK3IP1, MTOR, PIK3CB, PIK3C2B, CPT1A, RPS6, SLC3A2, AKT1, PIK3CD, RICTOR
Column: 40635_2016_94_MOESM2_ESM.xlsx-Sheet1-Unnamed_4; 40635_2016_94_MOESM2_ESM.xlsx-Sheet1-Unnamed_11

Genes (46): ENO3, LDHC, MDH2, PDHA1, LDHB, PKLR, PGM2, MPC2, ALDOA, MPC1, HK2, BPGM, PDHB, PFKM, PFKP, ENO1, HK3, PDHX, TPI1, PGK1, LDHA, PGK2, DLD, SLC2A5, PGM3, PKM, SLC2A3, HK1, GK, GPI, ALDOC, FBP1, SLC16A3, G6PC1, ALDOB, PGM1, ENO2, GOT2, MDH1, SLC2A1, PGAM1, DLAT, GOT1, PC, PFKL, GALM
Column: 40635_2016_94_MOESM3_ESM.xlsx-Sheet1-Unnamed_0; 40635_2016_94_MOESM3_ESM.xlsx-Sheet1-Unnamed_5; 40635_2016_94_MOESM1_ESM.xlsx-Glycolysis_Genes-Symbols; 40635_2016_94_MOESM1_ESM.xlsx-Glycolysis_Genes-Symbols_1; 40635_2016_94_MOESM1_ESM.xlsx-Glycolysis_Genes-Symbol

Genes (27): MDH1, SUCLG1, IDH3A, SDHA, PDHA1, MDH2, SUCLG2, IDH2, SDHC, SUCLA2, DLAT, ACLY, PDHB, IDH3G, OGDH, IDH3B, ACO2, ACO1, FH, SDHD, IDH1, DLD, PCK2, DLST, SDHB, PC, CS
Column: 40635_2016_94_MOESM1_ESM.xlsx-TCA_Genes-Symbol; 40635_2016_94_MOESM1_ESM.xlsx-TCA_Genes-Symbol_1

Genes (12): TALDO1, PGLS, TKT, RPIA, G6PD, RPE, TKTL1, PGD, PRPS1, H6PD, PRPS2, PRPS1L1
Column: 40635_2016_94_MOESM1_ESM.xlsx-PPP_Genes-Symbol; 40635_2016_94_MOESM1_ESM.xlsx-PPP_Genes-Symbol_1

Paper: PMC4936987
